Paper: PMC4380509 (part 1 of 2)
Gene lists read by software from the paper's tables and supplementary files (Rummagene). Names were converted to human gene symbols, whatever the organism studied; row order is not kept.

Column: emss-61925.pdf-0-Unnamed_2
Genes (8): ADAM28, BCAT1, CHPF2, FAT2, MEPE, OR4K5, RYR3, SLC27A4

Column: NIHMS61925-supplement-dataset3.xlsx-6-Gene
Caption: The structure of these trees was also supported by verified insertions, deletions and breakpoints (**Supplementary Data Set 3**)
Genes (271): ADAM29, ADAMTS16, ADGB, ADK, AGAP1, AIM2, AMN1, ANKRD13D, ANKRD36C, ANKRD50, ARHGAP20, ASAP2, ASIC2, ATG5, ATP2B2, ATP8A2, ATXN7L2, AUTS2, B4GALNT3, BOC, BRINP3, BRIP1, C14orf39, CACNA1C, CACNA2D3, CACNB4, CADM1, CADM2, CAMK4, CAMSAP1, CAPG, CARD14, CCSER1, CDC20B, CDC73, CDH12, CDH18, CEP162, CLIP2, CLSTN2, CNOT6, CNTNAP4, COG3, COG5, COL11A1, COL9A1, CPED1, CPS1, CREB3L2, CRLF3, CTIF, CTNNA2, DCHS2, DHRS2, DIS3L, DISC1, DMTF1, DNAH3, DNAH8, DNAJC1, DNAJC13, DNHD1, DOCK2, DOCK3, DPP10, DTNA, DTX1, EAPP, EDIL3, EHBP1, ELAVL1, ENPP1, ENPP2, EPC2, ERBB4, ERC2, ERG, EXOC6B, EXPH5, EYS, FAM174B, FAM3C, FBXL5, FKBP6, FMN2, FNIP1, FRMD3, FYB1, GABRA2, GABRA5, GALNTL6, GATAD2B, GLIS3, GMDS, GNGT1, GPATCH1, GPC6, GPR158, GRB10, GRB2, GRIK1, HDAC9, HIP1, HMCN1, HS6ST3, IFT122, IFT52, IGSF22, IL1RAPL2, IRAG2, ITGA8, KCNH7, KCNH8, KCNIP4, KCNK10, KCNQ3, KDELR2, KHDRBS2, KIF6, KIFC3, KLHL1, KMT5C, LARGE1, LDLRAD3, LIPI, LOXL2, LRMDA, LRRC2, LRRC47, LRRC8D, LUZP2, MALRD1, MAML2, MAP2K1, MAP3K8, MARCHF3, MCC, MDGA2, MEGF10, MEIOSIN, MEOX2, MIS18BP1, MME, MMP16, MMP26, MRPS28, MSANTD3, MSH4, MTREX, MTSS1, MUSK, MYOF, NDUFS3, NECAB1, NECTIN3, NELL1, NFIA, NFIB, NKAIN2, NREP, NRG1, NRG3, NRXN3, OCA2, OGDH, OPCML, ORC4, OSGEP, OTOF, PACS1, PAG1, PARD3, PCDH15, PCDH7, PCID2, PCSK2, PLPP1, POLN, POT1, PPP1R7, PPP6R3, PREX2, PRKCA, PRKD1, PRKG1, PSMD1, PTPN3, PTPRD, PTPRO, PTPRR, PTPRZ1, PUM1, RAB3IP, RAP1GDS1, RAPGEF1, RARB, RBFOX3, RCAN2, RGS6, RHBDF2, RHBDL3, RIMS3, RNF4, RORA, RPS6KB1, RYR2, RYR3, SATB2, SBF1, SCD5, SCN7A, SEC23A, SEL1L, SEMA3D, SETD2, SGCZ, SH3PXD2B, SHISA6, SHROOM3, SIK2, SIK3, SLC22A2, SLX4IP, SMCHD1, SNX29, SON, SORCS1, SOS1, SPAG16, SPCS3, SPRED1, SRSF6, STK17B, STMN1, STRBP, STX8, SUGCT, TBC1D32, TBC1D8, TBCA, TBX15, TECPR1, TENT5A, THSD7B, TMEM131, TRDN, TRIM44, TRIQK, TRPC4, TRPC5, TRPM3, TSGA10, TYW3, UBE2Q2, UNC13B, USP38, VPS13B, VPS13C, WARS2, WDCP, WDR70, XYLT1, ZBTB20, ZC3H13, ZCCHC7, ZNF385D, ZNF462, ZNF780B, ZNF827, ZPBP, ZSWIM4

Column: NIHMS61925-supplement-dataset3.xlsx-7-Gene
Caption: The structure of these trees was also supported by verified insertions, deletions and breakpoints (**Supplementary Data Set 3**)
Genes (109): AGAP1, ALPK1, AMN1, AMY2A, ARMH3, ASTN2, ATRX, ATXN10, C7, CA10, CASP7, CCDC102B, CCDC141, CDC27, CDH18, CDH8, CEP170, CEP57, CFHR3, CGGBP1, CHD9, CMTM7, COL8A2, CRACR2A, CTNNA2, CTNNA3, CYTH1, DCC, DNAJC1, DPP10, DPYSL5, EDIL3, EHMT1, ERBB4, ETV6, EVI5, EYS, FARP2, FARS2, FBN2, FCHSD2, FGGY, FUCA2, GARNL3, GAS7, GCM2, GDPD4, HMBOX1, HSCB, INTS8, JUP, KCTD3, KIAA0825, KIAA1217, KIAA1328, KIF26B, KNG1, LRBA, MACIR, MAP3K8, MAPK10, MEIS2, MEST, MSH4, NALCN, NAV2, NDEL1, NECTIN4, NT5C3A, ODAD2, PALLD, PARD3B, PDE3B, PDE4D, PDS5A, PEX5L, PIK3C2G, PLCG2, PPFIBP1, PPP2R2C, RAP1B, RBMS1, RELN, RFC3, RIMKLB, RXFP1, SCP2, SESTD1, SGCZ, SHANK2, SLC24A4, SLC30A4, SNTB1, SNTG2, SNX7, SORCS1, SOX5, SOX7, STT3B, SV2C, TBC1D22A, TBX4, TEP1, TFEC, TPK1, TRDN, WNK1, XKR4, ZNF804A

Column: NIHMS61925-supplement-dataset3.xlsx-8-Gene
Caption: The structure of these trees was also supported by verified insertions, deletions and breakpoints (**Supplementary Data Set 3**)
Genes (116): ABCA8, ADCY2, AFF2, AGAP1, AGAP3, AHI1, ALCAM, AMY2B, ARFGEF3, ARID5B, ASTN2, ATF7, ATP10B, ATXN7, BAHCC1, BNC1, C18orf63, CAMK4, CANX, CCDC169, CCSER1, CD6, CDK14, CFAP20DC, CFAP61, CIMIP6, CNTN6, COL14A1, COL23A1, COL25A1, CPA6, CREB5, CSMD3, CTNNA3, CYP19A1, DCC, DDC, DLG2, DLGAP4, DPP10, DRD2, DSCAM, DSG2, ENOX1, ESRRG, EVL, EYS, FGF10, FNIP2, FNTB, FOXN3, GLIS3, GRIK2, GRK7, GRM7, GULP1, HELB, HTR1E, IFT88, ITSN1, KCNH8, LRP1B, LRP6, LRRC8D, LTN1, MACROD2, MAPRE2, MDGA2, MSI2, MYH11, NCAM2, NEDD4, NEDD4L, NELL1, NRCAM, OR2C3, OSBPL8, OXR1, PDGFRL, PID1, PTPRD, RCOR1, RGS7, RHBDD1, RIMS1, RMC1, RNF19A, SACK1B, SHQ1, SMIM14, SMURF1, SOX6, SPAG6, STK32A, STPG2, SUGCT, SULF1, SUPT20H, TAFA1, TBC1D1, TCEA2, THSD7B, TM2D1, TMEM132D, TMEM163, TMEM268, TNFRSF10D, TNNI1, TRHDE, TRIP12, TRPM3, TSHZ2, TTC7A, XRCC4, ZNF320, ZNF98

Column: NIHMS61925-supplement-dataset2.xlsx-0006-Gene
Caption: our final integrated phylogenetic trees (Fig. 2a-c) and final list of somatic point mutations (**Supplementary Data Set 2**)
Genes (2310): AACS, ABCA12, ABCA13, ABCA5, ABCB1, ABCB5, ABCC4, ABCC6, ABCC9, ABCG1, ABCG2, ABCG8, ABHD10, ABHD12, ABHD17B, ABLIM1, ABTB3, ACACA, ACAN, ACAP2, ACAT2, ACBD7, ACOT12, ACOT4, ACOXL, ACSL5, ACSS3, ACTL8, ADAM12, ADAM18, ADAM22, ADAM29, ADAMTS12, ADAMTS14, ADAMTS17, ADAMTS19, ADAMTS2, ADAMTS20, ADAMTS3, ADAMTS5, ADAMTS6, ADAMTSL3, ADAP2, ADARB1, ADARB2, ADCY1, ADCY8, ADCYAP1R1, ADD2, ADD3, ADGB, ADGRB2, ADGRB3, ADGRD1, ADGRE3, ADGRG3, ADGRG4, ADGRL2, ADGRL3, ADGRL4, ADGRV1, ADTRP, AEBP1, AFF1, AFF2, AFF3, AFF4, AGAP2, AGBL1, AGBL3, AGBL4, AGFG1, AGGF1, AGMO, AHCTF1, AIMP1, AK5, AK9, AKAP12, AKAP13, AKAP6, AKAP9, ALCAM, ALDH1A1, ALG5, ALG6, ALK, ALLC, ALS2, ALX1, AMBRA1, AMOTL1, AMOTL2, AMPH, ANAPC1, ANK2, ANK3, ANKAR, ANKH, ANKRD12, ANKRD13C, ANKRD17, ANKRD30A, ANKRD36C, ANKRD44, ANKRD55, ANKRD6, ANKS1A, ANKS1B, ANO10, ANO2, ANO3, ANO4, ANO5, ANO6, ANXA10, ANXA13, ANXA3, AOAH, AP2A2, AP3B1, APBB1IP, APOBEC3B, APOL3, APP, ARAP2, ARB2A, ARF3, ARF4, ARFGEF1, ARFIP1, ARHGAP10, ARHGAP11B, ARHGAP15, ARHGAP20, ARHGAP21, ARHGAP22, ARHGAP24, ARHGAP26, ARHGAP28, ARHGAP31, ARHGAP42, ARHGEF10L, ARHGEF12, ARHGEF28, ARHGEF38, ARHGEF4, ARID1B, ARID2, ARID3A, ARMC9, ARMH1, ARMH4, ARPP21, ARSB, ARSG, ASAP1, ASAP3, ASCC2, ASCC3, ASH1L, ASIC2, ASPH, ASPM, ASTN1, ASTN2, ASXL2, ATAD2, ATAD2B, ATAD3C, ATF2, ATF6, ATF7IP2, ATG10, ATG2B, ATG7, ATL2, ATP10A, ATP10B, ATP13A3, ATP13A5, ATP2B2, ATP2B4, ATP2C1, ATP5MC3, ATP6V0A4, ATP6V0C, ATP6V1H, ATP8A2, ATP8B4, ATP9B, ATPAF2, ATRNL1, ATXN1, AUTS2, AVPR1B, AWAT2, AXDND1, B3GALT5, B4GALNT3, BABAM2, BACE2, BAHCC1, BANK1, BANP, BAZ2B, BBS9, BBX, BCAR3, BCAS2, BCAS3, BCAT1, BCAT2, BCHE, BCKDHB, BCL11A, BCL2, BCL9, BCLAF1, BDH1, BEND7, BHLHE40, BICC1, BICD2, BIN1, BLM, BLOC1S6, BLTP1, BMERB1, BMP3, BMPER, BMPR1B, BMPR2, BMS1, BNC2, BOLL, BPIFB3, BPIFC, BRD10, BRDT, BRF1, BRINP3, BTBD1, BTBD3, BTN3A2, C10orf67, C12orf42, C19orf25, C19orf38, C1QTNF7, C1orf146, C1orf185, C1orf21, C1orf52, C1orf94, C3orf18, C6, C8orf34, C8orf74, CA10, CA12, CABIN1, CACHD1, CACNA1A, CACNA1C, CACNA1D, CACNA1E, CACNA2D2, CACNA2D3, CACNB2, CACNB4, CACNG2, CACNG3, CACNG4, CACTIN, CACUL1, CADM1, CADM2, CADPS, CALCA, CALCOCO2, CALCR, CALCRL, CALN1, CAMK1D, CAMK2B, CAMK2D, CAMK4, CAMKMT, CAMSAP1, CAMSAP2, CAMTA1, CAP2, CAPN8, CAPZA2, CAPZB, CARD19, CARMIL1, CAST, CATSPERD, CATSPERE, CATSPERT, CBFA2T2, CCBE1, CCDC102B, CCDC12, CCDC125, CCDC146, CCDC148, CCDC150, CCDC171, CCDC175, CCDC178, CCDC27, CCDC3, CCDC32, CCDC39, CCDC47, CCDC7, CCDC73, CCDC80, CCDC85A, CCDC85C, CCDC9, CCDC92, CCDC97, CCM2L, CCNT1, CCR3, CCSER1, CCSER2, CD101, CD109, CD163L1, CD177, CD22, CD36, CD38, CD47, CD55, CD84, CD86, CDC14A, CDC14C, CDC23, CDC27, CDC40, CDC42EP2, CDC42EP3, CDC5L, CDC73, CDH10, CDH12, CDH13, CDH18, CDH2, CDH22, CDH4, CDH5, CDH9, CDIN1, CDK14, CDK15, CDK19, CDK2AP2, CDK6, CDKAL1, CDKL1, CDS1, CDYL, CDYL2, CEACAM6, CELF2, CELF4, CEMIP2, CENPP, CEP112, CEP152, CEP164, CEP295, CEP350, CEP44, CEP55, CEP95, CEPT1, CERS2, CFAP100, CFAP299, CFAP300, CFAP36, CFAP54, CFAP77, CFAP96, CFH, CFHR2, CFI, CFTR, CGN, CHAT, CHCHD3, CHD1, CHD5, CHEK1, CHFR, CHL1, CHLSN, CHMP5, CHODL, CHRDL2, CHRM2, CHRNA7, CHRNB2, CHRNB3, CHRNB4, CHST11, CHST3, CHST6, CHST9, CHSY3, CHUK, CIITA, CILK1, CKM, CLASP2, CLDN10, CLDN11, CLDN14, CLEC16A, CLEC1A, CLEC2A, CLEC4F, CLIC5, CLK3, CLMN, CLPB, CLSTN2, CLVS1, CLVS2, CMA1, CMTM4, CMTM8, CNBD1, CNDP1, CNGA3, CNGA4, CNGB1, CNGB3, CNIH4, CNOT2, CNPY1, CNTN1, CNTN4, CNTN6, CNTNAP2, CNTNAP4, CNTNAP5, CNTRL, COA8, COBL, COG5, COG7, COL11A1, COL11A2, COL12A1, COL14A1, COL17A1, COL19A1, COL21A1, COL22A1, COL24A1, COL25A1, COL26A1, COL27A1, COL4A6, COL5A1, COL5A3, COL6A3, COL8A1, COLEC11, COLEC12, COLGALT2, COMMD10, COP1, COPG2, COX7B2, CPA6, CPEB3, CPEB4, CPNE2, CPNE4, CPNE8, CPO, CPQ, CPSF7, CPT1C, CPVL, CRADD, CRCP, CREB1, CREB3L2, CREB5, CREM, CRIM1, CRIP2, CRKL, CROCC2, CRPPA, CRTC1, CRYBG3, CSGALNACT1, CSMD1, CSMD2, CSMD3, CSNK1A1, CSNK1E, CSRNP3, CSTPP1, CTBP2, CTDSPL2, CTH, CTNNA1, CTNNA2, CTNNA3, CTNNBL1, CTNND2, CTSC, CTSF, CTSS, CTTNBP2, CTXN3, CUX1, CUX2, CXCL3, CYBRD1, CYP11A1, CYP19A1, CYP21A2, CYP27A1, CYP2B6, CYP2C18, CYP3A7, CYP4X1, CYRIB, DAB1, DACH1, DACH2, DAPL1, DAPP1, DARS1, DBF4B, DCAF4, DCAF5, DCAF8L1, DCBLD2, DCC, DCDC2C, DCHS1, DCHS2, DCLK1, DCP1A, DCTN5, DDX17, DDX19B, DDX4, DDX53, DDX6, DDX60L, DEDD, DENND2B, DENND5A, DEPDC5, DERL1, DGCR6, DGKB, DGKG, DGKI, DHRS7, DHRS7C, DHX30, DIAPH2, DIAPH3, DIO1, DIP2A, DIP2B, DIP2C, DIS3L2, DISC1, DLEC1, DLG1, DLG2, DLGAP4, DLL3, DMD, DNAH14, DNAH3, DNAH6, DNAH7, DNAH9, DNAJB8, DNAJC24, DNER, DNHD1, DNM1, DNM2, DNM3, DNMBP, DNPEP, DOCK1, DOCK2, DOCK3, DOCK4, DOCK8, DOCK9, DOK5, DOK7, DOT1L, DPF3, DPH6, DPM1, DPP10, DPP6, DPPA5, DPY19L2, DPYS, DPYSL5, DRAM1, DROSHA, DSCAM, DST, DTNA, DTNB, DTNBP1, DTWD2, DTYMK, DUOX1, DUOX2, DUS2, DUSP16, DUSP18, DUSP22, DUT, DYNC1I1, DYRK4, DYSF, DYTN, DZIP1, EBF1, EBF3, ECE1, ECHDC2, EDIL3, EDRF1, EFCAB8, EFNA5, EGFLAM, EHMT1, EIF3E, EIF3H, EIF4ENIF1, EIF4G2, EIF4G3, EIPR1, ELAPOR1, ELAVL2, ELAVL4, ELFN2, ELL2, ELP1, ELSPBP1, EMC2, EML1, EML5, EML6, EMSY, EMX2, ENG, ENOX1, ENOX2, ENPEP, ENPP2, ENTPD4, ENTREP2, EP400, EPAS1, EPB41, EPB41L2, EPB41L3, EPC1, EPDR1, EPG5, EPHA3, EPHA5, EPHA6, EPHB1, EPHB2, EPHX2, EPM2A, EPS15L1, ERBB4, ERBIN, ERC1, ERC2, ERCC8, ERLIN1, ERP44, ESF1, ESR1, ESR2, ESRRG, ETNK1, ETV1, EVI5, EXD1, EXD3, EXOC4, EXOC6B, EXPH5, EYA2, EYA4, EYS, FAF1, FAH, FAM120B, FAM135B, FAM13B, FAM13C, FAM184B, FAM193A, FAM194C, FAM241A, FAM47E, FAM76A, FAM78B, FANCI, FANCL, FARP1, FARS2, FASTKD2, FAT3, FBN2, FBN3, FBP2, FBXL13, FBXL17, FBXO10, FBXO24, FBXO38, FBXO40, FCF1, FCHO2, FCHSD2, FER, FERMT2, FEZ1, FGF10, FGF12, FGF13, FGF14, FGFBP3, FGGY, FHAD1, FHDC1, FHIT, FHOD3, FKBP5, FLACC1, FLNB, FLT3, FLYWCH1, FMN1, FMN2, FMNL2, FMNL3, FNDC1, FNDC3A, FNIP1, FOCAD, FOXN3, FOXO1, FOXO3, FPR3, FRAS1, FREM2, FRMD3, FRMD4A, FRMD4B, FRMD5, FRMD7, FRMPD1, FRMPD2, FRMPD4, FRRS1, FRYL, FSIP1, FSTL4, FSTL5, FTO, FUT9, FYB1, G6PC1, GAB1, GABBR2, GABRA2, GABRB1, GABRB2, GABRB3, GABRG3, GABRR3, GALK2, GALNT10, GALNT13, GALNT14, GALNT16, GALNT17, GALNT18, GALNT3, GALNT5, GALNTL6, GANAB, GAPVD1, GAREM1, GARIN1B, GARIN3, GAS7, GASK1A, GATA6, GATAD2B, GBF1, GBP7, GCH1, GCNT2, GDF1, GDF6, GFRA1, GHR, GJC1, GLB1, GLDN, GLG1, GLI2, GLIPR2, GLIS3, GLRA1, GLRA2, GLRA3, GLRX2, GLT6D1, GLUD1, GMCL2, GMDS, GMEB2, GNA14, GNAI3, GNAO1, GNAQ, GNB4, GNG2, GNG7, GNGT1, GNPDA2, GOLGA3, GOLGA8A, GOLGB1, GOLIM4, GPBP1, GPC3, GPC5, GPC6, GPM6A, GPM6B, GPR139, GPR158, GPR176, GPR55, GRB7, GRHL2, GRIA4, GRID1, GRID2, GRID2IP, GRIK2, GRIK3, GRIK4, GRIN2A, GRIN2B, GRIN3A, GRK5, GRM1, GRM3, GRM5, GRM7, GRM8, GRTP1, GSN, GSTA5, GTF2B, GTF2F2, GTF3C1, GTPBP1, GUCA1C, GUCY1A2, GUCY1B1, GYPB, H2BC11, HAAO, HACE1, HADH, HAUS8, HBG2, HBP1, HBS1L, HCN1, HCN4, HCRTR2, HDAC9, HEATR5A, HEATR5B, HECW1, HECW2, HELZ, HERC1, HERC2, HERC4, HERC5, HESX1, HFM1, HHAT, HIP1, HIPK2, HIPK3, HM13, HMCES, HMCN1, HMCN2, HMGCLL1, HMGN3, HNF4G, HNRNPK, HPSE2, HRH1, HS3ST4, HS6ST2, HS6ST3, HSD17B12, HTR2A, HTR2C, HTRA3, HUWE1, IFIT1, IGF1R, IGF2BP2, IGF2BP3, IGF2R, IGFBP7, IGSF11, IGSF21, IKBKE, IKZF1, IL15, IL16, IL1R2, IL23R, IL27RA, IL2RA, IMMP2L, IMPG1, INHA, INPP4A, INPP4B, INSC, INTS7, INTU, IP6K3, IPO11, IPO7, IPO8, IQCH, IQCJ, IQCK, IQGAP2, IQUB, IRAG1, IRS1, ISOC2, ITFG1, ITGA1, ITGA8, ITGA9, ITGAE, ITGAX, ITGB3BP, ITGB8, ITGBL1, ITIH5, ITPK1, ITPR2, ITSN1, JAKMIP1, JMJD1C, JOSD1, JPH4, KANK1, KANK3, KANSL1, KARS1, KBTBD13, KCNAB1, KCNB2, KCND2, KCND3, KCNH1, KCNH5, KCNH6, KCNH7, KCNH8, KCNIP4, KCNJ15, KCNJ3, KCNJ6, KCNK13, KCNK2, KCNK3, KCNK9, KCNMA1, KCNN2, KCNQ1, KCNQ3, KCNQ5, KCNT1, KCNT2, KCTD16, KCTD8, KDM4C, KDM4D, KDM5B, KHDRBS2, KIAA0319, KIAA1217, KIAA1328, KIAA1671, KIAA2012, KICS2, KIF19, KIF1A, KIF20B, KIF26A, KIF26B, KIF6, KIFC3, KL, KLF12, KLF9, KLHL1, KLHL11, KLHL29, KLHL32, KLHL7, KLK15, KLRC1, KLRD1, KMT2A, KMT2C, KNL1, KPNA5, KPNA7, KRT80, KRTAP4-7, KSR1, KSR2, KYNU, L3MBTL4, LAMA2, LAMA3, LAP3, LARGE1, LAT, LATS2, LBH, LBP, LCA5, LCLAT1, LCOR, LDB2, LDLRAD4, LEMD3, LEPR, LETM1, LGR6, LHFPL3, LIMCH1, LIMD1, LIMK1, LIN54, LINGO2, LIPC, LMBR1, LMBRD1, LMNB2, LMNTD1, LMOD3, LMX1A, LOXL2, LPA, LPCAT2, LPP, LRBA, LRFN2, LRFN5, LRIG3, LRMDA, LRP1B, LRP4, LRRC3B, LRRC4C, LRRC63, LRRC7, LRRC75A, LRRC8B, LRRC8C, LRRD1, LRRIQ1, LRRIQ3, LRRIQ4, LRRK2, LRRTM4, LRSAM1, LRTM1, LSAMP, LSR, LTBP1, LTF, LUC7L2, LUZP1, LUZP2, LYG1, LYNX1, LYPD6, LZTS1, M1AP, MACROD1, MACROD2, MAD1L1, MAGI2, MAJIN, MALRD1, MAML2, MAML3, MAN1C1, MAN2B1, MAOA, MAP2, MAP3K2, MAP3K20, MAP3K5, MAP3K8, MAP4, MAP4K5, MAP6, MAPK1, MAPK10, MAPK4, MAPKAP1, MAPKAPK2, MAPRE2, MARCHF1, MARCHF11, MARCHF7, MARCHF8, MARCO, MASP1, MAST3, MAU2, MAX, MBD2, MBD5, MBNL3, MBOAT2, MBTD1, MCC, MCF2L, MCTP1, MCTP2, MCU, MCUB, MDGA2, MDN1, MECOM, MED13, MED9, MEF2C, MEGF11, MEI1, MEIS2, MEMO1, MEP1A, MEPE, METAP1D, METTL16, METTL24, METTL8, METTL9, MFN1, MFNG, MGAT3, MGAT4C, MGAT5B, MGLL, MGMT, MGST2, MIA3, MIEF2, MINDY4, MIPOL1, MKLN1, MLIP, MLLT1, MLYCD, MMAA, MME, MMP16, MMP25, MMP28, MMP7, MMS22L, MMUT, MORC1, MORC4, MPC1, MPP4, MPP7, MR1, MRE11, MREG, MROH2B, MRPL23, MRPS22, MS4A6E, MSI2, MSR1, MTCL1, MTF2, MTHFD1L, MTM1, MTREX, MTRF1, MTTP, MTUS2, MUC4, MUSK, MYBPC2, MYBPC3, MYBPHL, MYC, MYCBP2, MYH14, MYH15, MYLK, MYO10, MYO16, MYO1F, MYO3A, MYO5B, MYO9A, MYOCD, MYOZ2, MYPN, MYT1L, NAA11, NAALAD2, NAALADL2, NACA2, NACC2, NADK2, NAF1, NALCN, NALF1, NANP, NAP1L1, NAV1, NAV2, NBAS, NCAM2, NCAPD3, NCKAP1, NCKAP5, NCOR2, NCR3LG1, NCS1, NDNF, NDP, NDUFAF5, NEBL, NECAB1, NECTIN3, NEDD4L, NEGR1, NEK11, NEK4, NEK7, NELL1, NELL2, NEO1, NETO1, NEU3, NEURL1, NFASC, NFIA, NFIB, NFKBIZ, NGEF, NHLRC2, NHS, NIBAN1, NID2, NINJ2, NIP7, NIPAL2, NIPBL, NKAIN2, NKAIN3, NKD1, NKX2-2, NLGN1, NLGN4X, NLRC3, NLRC4, NLRP14, NME8, NMNAT1, NMNAT3, NMU, NNT, NOL4, NOM1, NONO, NOTCH2, NPAS3, NPFFR2, NPHP1, NPHP3, NPHS1, NPSR1, NPTN, NR2F1, NR3C2, NR5A2, NR6A1, NRCAM, NREP, NRG1, NRG2, NRG3, NRIP1, NRXN1, NRXN2, NRXN3, NSD1, NSD2, NSDHL, NSG1, NSMCE2, NSUN7, NTF3, NTN1, NTNG1, NTRK1, NTRK2, NTRK3, NUBPL, NUDCD1, NUDT3, NUDT6, NUGGC, NUP153, NUP85, NUSAP1, NVL, NXPH1, NYAP2, OBP2B, OBSCN, OCA2, ODAD2, OGDH, OLFM1, OLFM3, OPA1, OPCML, OPRD1, OPRM1, OR10G8, OR10J1, OR12D3, OR2L2, OR4C45, OR4K5, OR9Q1, ORC2, OS9, OSBPL10, OSBPL3, OSCAR, OTOG, OTOGL, OTOP3, OTUD7A, OTULIN, OXR1, OXTR, P3H2, P4HA1, PABPC4, PACRG, PACS1, PADI2, PAEP, PAFAH2, PAG1, PAH, PAK2, PAK5, PALLD, PALS1, PAM, PAN3, PAPOLG, PAPPA2, PAPSS1, PARD3, PARD3B, PARL, PARM1, PARN, PARPBP, PARVB, PASD1, PATJ, PAX5, PAX7, PBRM1, PBX1, PCBP3, PCCA, PCDH11X, PCDH15, PCDH17, PCDH7, PCDH9, PCDHA11, PCDHA2, PCDHA3, PCDHB11, PCGF5, PCLO, PCOLCE, PCSK2, PDCD6, PDE10A, PDE11A, PDE1A, PDE1C, PDE4B, PDE4D, PDE5A, PDE7B, PDGFC, PDGFD, PDGFRB, PDHX, PDS5A, PDS5B, PDSS2, PDXDC1, PDZD2, PDZRN4, PEX14, PEX5L, PFDN2, PGBD5, PGLS, PGLYRP3, PGM5, PGPEP1, PGPEP1L, PGS1, PHACTR1, PHACTR4, PHAF1, PHAX, PHEX, PHKA1, PHKB, PHLPP1, PHTF2, PIBF1, PIEZO1, PIEZO2, PIGZ, PIK3AP1, PIK3C2G, PIP4K2A, PIP5K1B, PITPNC1, PITPNM2, PKHD1, PKN2, PKNOX2, PKP2, PKP3, PLA2G4E, PLA2R1, PLAAT2, PLAC8, PLAG1, PLAGL2, PLBD1, PLCB1, PLCB4, PLCG2, PLCH1, PLCL2, PLCXD2, PLCXD3, PLCZ1, PLD1, PLD5, PLEC, PLEKHB2, PLEKHG1, PLEKHG3, PLEKHM3, PLG, PLIN3, PLPPR5, PLS1, PLSCR2, PLXDC1, PLXDC2, PLXNA4, PMS1, PNLIPRP3, PODXL, POF1B, POLN, POLR2D, POLR3G, POPDC1, POT1, POTEA, POTED, POU2F2, POU2F3, PPARA, PPEF1, PPFIA2, PPIP5K1, PPM1H, PPP1R13B, PPP1R14C, PPP1R3A, PPP2R1B, PPP2R2B, PPP3CC, PPP3R1, PPP4R3B, PRC1, PRDM2, PRELID3A, PREPL, PREX2, PRIM2, PRKAG2, PRKAR2A, PRKAR2B, PRKCA, PRKCB, PRKCE, PRKCG, PRKCH, PRKCZ, PRKD1, PRKG1, PRKN, PRMT3, PROM1, PROS1, PRR5L, PRSS12, PRSS53, PRTFDC1, PRTG, PRUNE1, PRUNE2, PSG1, PSG9, PSKH1, PSMB2, PSMF1, PSTPIP2, PTCH1, PTCHD4, PTEN, PTGFR, PTGFRN, PTK2, PTPN12, PTPN13, PTPN14, PTPN3, PTPRD, PTPRE, PTPRG, PTPRJ, PTPRK, PTPRM, PTPRN2, PTPRO, PTPRQ, PTPRR, PTPRT, PURG, PXDN, PXDNL, PYGB, PYGL, QKI, QRICH1, QTMAN, R3HCC1L, R3HDM2, RAB35, RAB37, RAB38, RAB3C, RAB5C, RABGAP1L, RAD21L1, RAD23B, RAD51, RAD51B, RAI14, RALB, RALGDS, RALGPS2, RAMP3, RANBP17, RAP1A, RAPH1, RARB, RARS1, RASA2, RASA3, RASGEF1C, RASGRF1, RASGRP1, RASGRP3, RAX2, RBFOX1, RBFOX3, RBM34, RBM39, RBM6, RBMS3, RBPJ, RBPMS, RCAN2, RCC1, RCC2, RD3, REC114, REDIC1, RELCH, RELL1, RERE, REV3L, RFTN1, RFX1, RFX3, RFX4, RFX7, RGL1, RGS20, RGS22, RGS6, RGS7, RHBDL2, RHBDL3, RHOBTB1, RHOH, RHOT2, RIMBP2, RIMS1, RIMS2, RNASEH1, RND3, RNF144B, RNF180, RNF182, RNF220, RNF24, RNF4, RNF8, RNLS, ROBO1, ROBO2, ROCK2, ROR1, ROR2, RORA, RORB, ROS1, RP1, RP1L1, RPGRIP1, RPH3A, RPL36A, RPRD2, RPS6KA5, RPS6KL1, RREB1, RRP9, RSF1, RSPO4, RSRC1, RSU1, RTF1, RTN1, RTN3, RTN4R, RUNDC3B, RUNX1T1, RUVBL1, RWDD2B, RXFP1, RYR1, RYR2, RYR3, S100A12, S100Z, SACK1G, SACM1L, SAMD12, SAMD3, SAR1B, SART3, SASH1, SATB1, SCAP, SCAPER, SCARA5, SCARF1, SCFD2, SCLT1, SCML4, SCN3A, SCN9A, SCNN1D, SCOC, SCRN1, SCRN3, SCTR, SCUBE2, SDC2, SDCBP2, SDHAF4, SDK1, SDK2, SDR16C5, SEC14L2, SEC24B, SEL1L3, SELENOF, SELENOM, SELP, SEMA3A, SEMA3C, SEMA3D, SEMA4D, SEMA5A, SENP6, SENP8, SEPTIN12, SEPTIN14, SERAC1, SERGEF, SERPINB10, SERPINC1, SERPINE1, SERPINI1, SERTM1, SETBP1, SETD1A, SETD3, SETX, SEZ6L, SFI1, SFMBT2, SGCD, SGCZ, SGIP1, SGK3, SGSM1, SGTB, SH3D19, SH3GL2, SH3GL3, SH3PXD2B, SH3RF3, SH3TC2, SHANK2, SHC4, SHISA6, SHISA9, SHLD1, SHPRH, SHROOM4, SHTN1, SIK2, SIM1, SIMC1, SIRPB2, SKAP1, SKAP2, SKOR2, SKP1, SLC10A7, SLC12A6, SLC13A1, SLC13A3, SLC18A1, SLC1A1, SLC1A3, SLC22A16, SLC22A2, SLC24A2, SLC24A3, SLC24A4, SLC25A12, SLC25A21, SLC27A4, SLC27A6, SLC28A1, SLC2A12, SLC2A13, SLC2A5, SLC2A9, SLC31A2, SLC33A1, SLC35A3, SLC35B1, SLC35D4, SLC35F1, SLC35F5, SLC37A1, SLC38A1, SLC38A8, SLC41A3, SLC44A3, SLC44A5, SLC47A1, SLC4A10, SLC4A7, SLC5A12, SLC5A3, SLC6A19, SLC6A2, SLC6A3, SLC6A4, SLC6A6, SLC71A2, SLC7A7, SLC7A8, SLC8A1, SLC9A3, SLC9A4, SLCO3A1, SLCO4C1, SLCO6A1, SLF1, SLFN12, SLIT2, SLIT3, SLITRK5, SLMAP, SLX4IP, SMAD2, SMAP1, SMARCC1, SMC3, SMC6, SMCO4, SMG6, SMOC1, SMYD3, SNAP25, SND1, SNRPN, SNTB1, SNTG1, SNTG2, SNUPN, SNX1, SNX16, SNX6, SNX7, SOAT2, SORBS1, SORBS2, SORCS1, SORCS2, SORCS3, SORT1, SOS2, SOSTDC1, SOX13, SOX5, SOX6, SP3, SPAG16, SPAG17, SPAG5, SPATA16, SPATA7, SPECC1, SPECC1L, SPG11, SPHKAP, SPINK14, SPINK8, SPIRE1, SPIRE2, SPMIP2, SPNS2, SPOCK1, SPOCK3, SPON1, SPOPL, SPPL2A, SPRED2, SPRR2B, SPSB4, SPTA1, SPTBN4, SPTLC3, SQOR, SQSTM1, SREK1IP1, SRF, SRGAP2, SRGAP3, SRRD, SRRM4, SRSF1, SSH2, SSPN, ST18, ST3GAL2, ST6GALNAC3, ST6GALNAC5, ST8SIA4, ST8SIA5, STAC, STAG1, STAP1, STARD6, STEAP1B, STEAP3, STK10, STK3, STK31, STK32B, STK32C, STK4, STMN2, STOML3, STON2, STOX2, STPG2, STPG4, STRADB, STRIP1, STS, STT3B, STX1B, STX8, STXBP5L, STXBP6, SUCO, SUGCT, SUN3, SV2B, SV2C, SVEP1, SYCP2, SYDE2, SYNDIG1, SYNE1, SYNPO2, SYPL2, SYT1, SYT10, SYT14, SYT16, SYT3, SYT7, SZT2, TACR1, TACR3, TADA2B, TAF3, TAF4, TAFA1, TAFA2, TAFA4, TAFA5, TAGAP, TANC1, TAOK1, TAOK2, TAOK3, TAP2, TAS1R1, TAS1R2, TASP1, TBC1D12, TBC1D14, TBC1D22A, TBC1D5, TBC1D8, TBCE, TBCK, TBL1X, TBX5, TBXA2R, TBXAS1, TCEA3, TCF12, TDRD9, TEC, TENM1, TENM4, TENT2, TENT5A, TERT, TESMIN, TEX26, TEX29, TFAP2A, TFAP2D, TFCP2, TFDP2, TGFA, TGFBR3, TGFBRAP1, TGM4, TGM5, THADA, THG1L, THNSL2, THRB, THSD7A, THSD7B, TIAM1, TICAM2, TIGAR, TJP2, TLE2, TLK1, TLL1, TLL2, TMC1, TMC2, TMC5, TMCC3, TMEFF1, TMEM108, TMEM117, TMEM131L, TMEM132A, TMEM132B, TMEM132C, TMEM132D, TMEM135, TMEM167A, TMEM169, TMEM182, TMEM209, TMEM213, TMEM232, TMEM245, TMEM25, TMEM268, TMEM44, TMEM45A, TMPRSS15, TMPRSS3, TMPRSS7, TMTC2, TNIK, TNKS2, TNNI3K, TNNT3, TNR, TNRC6B, TNS1, TOGARAM2, TOX3, TP53BP1, TPCN2, TPD52, TPK1, TPRN, TPTE2, TRAF1, TRAM1, TRAPPC5, TRAPPC9, TRDN, TREML2, TRERF1, TRHDE, TRIM22, TRIM5, TRIM51G, TRIM62, TRIM9, TRIP4, TRMT11, TRPA1, TRPC4, TRPC6, TRPM3, TRPS1, TRPV4, TRRAP, TSC1, TSG101, TSHR, TSHZ2, TSN, TSNARE1, TSPAN1, TSPAN2, TSPAN5, TSPAN8, TSPEAR, TTBK2, TTC27, TTC28, TTC29, TTC39C, TTL, TTLL11, TTLL3, TTLL6, TUB, TULP4, TYR, TYW1, UBE2D2, UBE2D3, UBE2E2, UBE2G1, UBE2G2, UBE2K, UBN2, UBQLN4, UBR3, UBR7, UBXN4, UBXN7, UCK2, UGGT2, UGT1A10, UGT2B11, UGT2B28, UHRF1, UNC13A, UNC13C, UNC45B, UNC5C, UNC5D, UPB1, UPF2, UPP2, UQCR11, URB2, USF3, USH2A, USP15, USP17L7, USP32, UTP14C, UTP20, UVRAG, VAT1L, VAV1, VAV3, VCAM1, VEGFC, VEPH1, VEZT, VGLL4, VKORC1L1, VMAC, VOPP1, VPS13B, VPS35L, VPS41, VPS50, VSIR, VSTM1, VSTM2B, VSTM4, VWA3A, VWA8, WASF2, WASF3, WDFY3, WDFY4, WDPCP, WDR11, WDR20, WDR25, WDR41, WDR64, WDR7, WDR72, WFDC10B, WHRN, WNT2B, WNT8B, WWC2, WWOX, XDH, XIRP2, XKR4, XKR6, XKR7, XPO4, XPO5, XYLT1, YAF2, YAP1, YES1, YPEL2, ZBBX, ZBTB17, ZBTB20, ZBTB35, ZC3H10, ZC3H3, ZCCHC8, ZDBF2, ZEB2, ZFAT, ZFHX3, ZFP42, ZFPM2, ZFR2, ZFX, ZHX3, ZMAT4, ZMIZ1, ZMYM1, ZMYM4, ZMYND8, ZNF195, ZNF212, ZNF215, ZNF230, ZNF236, ZNF28, ZNF280A, ZNF281, ZNF286A, ZNF287, ZNF320, ZNF343, ZNF385B, ZNF385D, ZNF398, ZNF418, ZNF423, ZNF429, ZNF431, ZNF45, ZNF462, ZNF519, ZNF521, ZNF547, ZNF557, ZNF569, ZNF585A, ZNF589, ZNF678, ZNF707, ZNF710, ZNF732, ZNF746, ZNF771, ZNF804A, ZNF804B, ZNF90, ZNRF2, ZNRF3, ZSCAN20, ZSCAN4, ZSWIM5, ZSWIM6
